Paper: PMC10079527
Source: Rummagene, which extracts columns of genes from supplementary tables. Genes are given as human symbols even where the study used another organism, and not in the table's order.

Column: 41375_2023_1832_MOESM6_ESM.xlsx-SuppTable1_WES_SOMATIC_Fig4-Hugo_Symbol
Caption: frequency (VAF 0.075 and 0.155, respectively), whereas FLT3ITD/ITD controls had a sole mutation in Vmn**2**  Supplementary Table S2
Genes (259): ABL1 ACVR1 ACVR2A AFF1 AFF4 AKT2 AKT3 ALK ALOX12B ANKRD11 APH1A ARHGEF28 ARID1A ARID1B ARID3A ARNT ATM ATP1A1 ATR ATXN2 AXIN2 AXL BARD1 BCL11A BRAF BRD4 BRSK1 BUB1B CACNA1D CAMTA1 CARD11 CARM1 CBFA2T3 CBFB CBL CBLB CBLC CD58 CDC73 CDH11 CDK8 CHEK2 COL2A1 COP1 CPS1 CRLF2 CSDE1 CSF3R CUX1 CYP17A1 DCTN1 DDR2 DDX10 DDX5 DIS3 DTX1 EBF1 ECT2L EIF1AX ELN EPHA3 EPHB1 ERF ERG ESR1 ETV1 ETV5 FANCA FANCD2 FANCL FBXO11 FBXO31 FES FGF23 FGFR2 FIP1L1 FLCN FLT1 FLT3 FNBP1 FRS2 FUS GAB1 GABRA6 GID4 GLI1 GMPS GNAS GRM3 GTF2I HDAC4 HIRA HMGA2 HSP90AB1 IGF1R IGF2 IKBKE IKZF2 IL21R INHBA INPP4A INPP4B INSR IRS1 JAK3 JARID2 KDM2B KDR KMT2A KMT2D KNL1 KNSTRN KRAS KSR2 KTN1 LCK LCP1 LRIG3 LRP1B LRP5 LTK MALT1 MAP2K4 MAP3K6 MAP3K7 MAPKAP1 MDM2 MED12 MERTK MET MGA MGAM MIB1 MITF MLH1 MLLT10 MOB3B MSH3 MSI1 MSI2 MTAP MTOR MUTYH MYH11 MYH9 MYO5A NBN NCOR1 NCOR2 NEGR1 NF2 NFKB2 NKX2-1 NOTCH2 NOTCH4 NPM1 NRG1 NT5C2 NUMA1 NUP98 PASK PDCD11 PDE4DIP PDK1 PDPK1 PER1 PGBD5 PIK3C2B PIK3C3 PIK3R2 PLK2 POLD1 POLE PPARG PPFIBP1 PRDM1 PRDM14 PRDM16 PRKCI PRKD1 PRKDC PRKN PSIP1 PTK7 PTPRB PTPRD PTPRK PTPRT QKI RABEP1 RAD51 RAD51D RALGDS RANBP2 RASA1 RB1 RHEB ROBO1 ROS1 RPL22 RPL5 RRAS2 RUNX1 RUNX2 SDHA SDHB SETD1A SF3B1 SGK1 SHQ1 SLC1A2 SMAD2 SMARCA2 SMARCA4 SMARCD1 SMC3 SMG1 SMO SMYD3 SND1 SNX29 SOCS1 SOS1 SOX2 SP140 STAG1 STAT2 STAT3 STAT4 STAT5B STAT6 SUFU TAF15 TAP2 TBX3 TCF3 TCF7L2 TEC TEK TET2 TGFBR1 TGFBR2 TLE3 TLL2 TLX1 TRAF5 TRIM27 TRIM33 TRRAP TSHR TYRO3 U2AF2 USP8 VAV1 WDR90 WT1 XPO1 ZFP36L1 ZMYM2
